Gene lists read by software from the paper's tables and supplementary files (Rummagene). Names were converted to human gene symbols, whatever the organism studied; row order is not kept.

Genes (12): AKT1, BCL2, EGFR, ERBB2, HSP90AA1, ICAM1, MMP2, MMP9, MTOR, PPARG, PTGS2, TNF
Column: JCSM-16-e13777-s001.docx-0-Gene_Symbol

Genes (10): AKT1, BCL2, EGFR, ERBB2, HSP90AA1, ICAM1, MMP2, MMP9, PPARG, PTGS2
Column: JCSM-16-e13777-s001.docx-1-Gene

Paper: PMC11961380
